Gene lists read by software from the paper's tables and supplementary files (Rummagene). Names were converted to human gene symbols, whatever the organism studied; row order is not kept.

Genes (306): PSMD7 RPL13A LAMB1 NOP56 PPP1R12A AP2M1 EIF3I ELAVL1 ATAD3A RPS5 PTCD3 CLTA NOLC1 U2AF1 CETN3 CTNND1 MYO1B VCP QPCTL GPC4 RPL4 TJP1 ATP5F1C PSMD8 DKC1 RPL18 DPPA4 MCM7 CTTN RPL23 RPS9 RPL36AL MRPS23 RPS23 DNAJA2 RPL24 HNRNPH1 EMD PLRG1 PABPC1 LAD1 PHGDH SLC25A1 DARS1 PYCR2 RPL19 RPS16 ARPC2 ARF4 MCM5 SAP18 JUP RFC5 CTNNA1 H1-0 RPN1 CDK1 ACTR2 KPNA2 DAP3 FLOT2 MRPS28 SF3B1 RPL17 SF3A1 SLC25A3 MRPL18 EIF3H MRPS35 IGF2BP1 SMU1 MRPS22 EIF3E THRAP3 RUVBL1 SRSF3 SLC25A5 CCT6A KRT7 PSMD14 MRPS10 MRPS27 SSRP1 RPL23A DDX17 MYL6 SKIC8 GNB1 BCLAF1 FSCN1 PKP2 PHB1 GNB2 MYL12B MRPS25 EBNA1BP2 RPL7 GJA1 ILF2 CAPZB LAMC1 PICALM HNRNPC MRPS26 RACK1 DDX5 CGN RTCB RPS24 XRCC6 UTP15 CALD1 COL18A1 DSP TMOD3 PPIB FN1 EXOSC2 RPL21 TRIM71 SFPQ SNRPB HNRNPA1 GLG1 PPP1CA VIL1 MRPL45 RPL14 RBBP4 RPL28 WDR82 CDC5L MYO1D PPP1CB LRPPRC SEC13 ALPL EIF3B MRPS18B ACTBL2 RPL18A SRSF7 SERPINH1 RPS10 MATR3 CLTC PARP1 L1TD1 HNRNPK PDIA6 RCL1 RPL32 RCN2 KHDRBS1 KHDRBS3 POLDIP3 LIN28A WDR18 EEF2 NID1 RAN NUCLEOLIN RPL8 CSNK2A1 LAMA1 ARPC1B DDX21 HSPD1 RPS26 IGF2BP3 CCT8 ARPC1A RAE1 UGP2 RUVBL2 ENO1 MYO1C MRPL13 HP1BP3 EIF3L RPS14 CTNNB1 DHX9 DIMT1 ATP5F1A HSPA5 ARPC3 PSMD1 EEF1D EIF4A1 XRCC5 TEX10 HNRNPA2B1 H1-10 GTF2I PRPF8 MRPS15 TUBB MRPL39 HADHA HSPA8 PPIH MRPS9 TOP2A ATP6V0D1 RPL27A GLYR1 RAI14 SRSF9 RPS2 AP2A1 YWHAE CLINT1 FBL LYN THOC6 CCT4 HSP90B1 CHTOP EEF1G RPL6 RPL34 HNRNPU MYH10 PRKDC MYBBP1A PSMD11 DDX3X TUFM PRPF6 HSP90AA1 CCT7 XRCC1 MRPS31 ACTR3 FLNB RPSA GAPDH PFN1 EIF4A3 RPL15 TRA2B THY1 RPS6 HNRNPH3 SNRNP200 NAP1L1 EIF3M RPS8 PHB2 TWF1 MYO18A RRS1 AP2B1 RPL5 EIF3F LDHB CSNK1A1 CAPZA1 RPL7A RBMX EFTUD2 NUDT21 DNAJA3 MRPS7 RPS7 RPL3 SMPDL3B MRPS17 HNRNPL FXR1 TJP2 SNRNP70 EEF1E1 CSNK2B ACTN1 FLOT1 PRPF19 SRSF1 ACTC1 GNAI2 P4HB G3BP2 RPLP0 TPM1 RALY PPIA YWHAG YWHAZ CKMT1A CCT3 PSMD2 SHMT2 MCCC2 TCP1 RPL22 GSN CORO1C PLEC AP2A2 REPS1 RPF2 RFC4 EIF3K RPL10A PGAM5
Column: mmc4.xlsx-DetectedProteins-Unnamed_2
Caption: particular, RNA translation (21.6%) and splicing (10%) were identified as key functions (Figure 1C; **Table S3**)  Table S3. STRING Interactions, Related to Figure 1STRING9.0 and DAVID pathway analysis

Genes (304): CDK1 RPL32 RPL18 RBBP4 EBNA1BP2 PARP1 EIF3B MYL12B DNAJA3 RPL3 SFPQ CDC5L RPL5 PHGDH CSNK2B FN1 TUFM HNRNPH3 MRPS15 TJP2 MRPS35 LYN PRKDC RPL36AL CCT4 EIF3H TJP1 LAD1 SF3B1 PSMD7 CHTOP L1TD1 ARPC2 UTP15 NUCLEOLIN GNB2 TEX10 RPL7A LRPPRC MRPS9 EFTUD2 VIL1 RPL18A RPS5 EEF1G HNRNPK RPL15 SHMT2 JUP SNRNP70 GAPDH MCM5 MRPS28 LDHB RPS8 ACTBL2 CCT8 RPL28 HNRNPC HADHA TRIM71 GJA1 HNRNPH1 WDR82 ARF4 MRPL45 AP2A2 PSMD14 SF3A1 FSCN1 PLEC RALY SLC25A3 CLTC KPNA2 YWHAE KHDRBS1 MYL6 GNAI2 PABPC1 RPLP0 SRSF9 LAMA1 HNRNPL PPP1R12A MYO18A PDIA6 HNRNPU ARPC1B MYO1C DDX5 MYBBP1A SRSF7 DAP3 RPL34 RACK1 SSRP1 RPL6 CTNND1 NOLC1 RPL14 REPS1 NAP1L1 NUDT21 RPS7 RPS23 SMU1 ARPC3 NID1 SRSF1 RRS1 MRPS23 PSMD1 THOC6 EMD PPP1CB CTNNB1 AP2M1 EEF1E1 PPIA RPL23A HSPD1 HSPA5 PPP1CA EIF3K COL18A1 PGAM5 ENO1 CAPZB PSMD11 TCP1 PPIB DSP MCCC2 EIF4A1 PLRG1 DHX9 SNRPB SNRNP200 DIMT1 RPL27A DDX21 RUVBL2 GLG1 EIF3M RAI14 HSPA8 ILF2 RUVBL1 MRPL18 RCL1 DNAJA2 QPCTL SEC13 CALD1 SLC25A5 RPL13A ATP5F1C MRPS27 MRPS31 POLDIP3 SERPINH1 PHB2 FLNB PFN1 VCP RPL23 YWHAZ PTCD3 RPL7 AP2B1 RPS9 LAMB1 EIF4A3 CLTA RPS26 ACTR2 CCT6A PRPF19 GTF2I ARPC1A PSMD2 MRPS25 FLOT1 CGN HSP90AA1 HNRNPA1 CCT7 TPM1 RPF2 CTNNA1 RPL4 MRPS18B PKP2 SRSF3 RPL8 EXOSC2 XRCC6 SKIC8 FXR1 YWHAG PSMD8 BCLAF1 CLINT1 ATP6V0D1 DDX17 HSP90B1 MRPL39 MRPS26 H1-0 ACTC1 G3BP2 U2AF1 HNRNPA2B1 RCN2 ELAVL1 HP1BP3 CAPZA1 GLYR1 EIF3I GPC4 FLOT2 XRCC5 PICALM THRAP3 CCT3 MYO1D CTTN SMPDL3B FBL EEF2 ATAD3A CSNK2A1 RFC4 XRCC1 RPS10 MRPL13 DDX3X IGF2BP1 CSNK1A1 UGP2 ACTN1 H1-10 RBMX AP2A1 PHB1 RPS2 PPIH GSN KRT7 THY1 RPL10A MATR3 EIF3L IGF2BP3 RPL22 DKC1 CETN3 TUBB PRPF6 MRPS7 TOP2A RTCB RAE1 MRPS10 RPN1 MYO1B RPL24 SAP18 DARS1 SLC25A1 ATP5F1A LAMC1 MRPS22 TMOD3 LIN28A RPS6 RPS16 RPSA RFC5 KHDRBS3 PYCR2 DPPA4 GNB1 TWF1 EEF1D RPS14 RAN MRPS17 TRA2B PRPF8 ALPL RPL19 MCM7 MYH10 EIF3E RPL21 RPS24 WDR18 NOP56 CORO1C P4HB ACTR3 EIF3F
Column: mmc3.xlsx-Sheet1-Unnamed_1
Caption: a CRAPome analysis (Mellacheruvu et al., 2013) to identify the specificity of the interactions (**Table S2**)  Table S2. CRAPome Analysis, Related to Figure 1Workflow 1 (percentage found in other studies) and Workflow 3 (SAINT probability) for L1TD1 interactome proteins

Paper: PMC4376047
